Paper: PMC12331380
Gene lists read by software from the paper's tables and supplementary files (Rummagene). Names were converted to human gene symbols, whatever the organism studied; row order is not kept.

Column: v1.xml-Table-Inhibitory_receptors
Genes (5): KIR3DL3 KIR3DL1 KIR3DL2 KIR2DL1 KIR2DL4
